Paper: PMC11937430
Gene lists read by software from the paper's tables and supplementary files (Rummagene). Names were converted to human gene symbols, whatever the organism studied; row order is not kept.

Column: GEPI-49-0.nxml-Table_1-Gene_namesg
Genes (16): ADSS2 CATSPERE CDH9 CNTNAP5 DLG2 EBNA1BP2 EML6 GSDMB IKZF3 IRX3 LRP8 LTBP4 PPARGC1A RORA TEK TRDN

Column: GEPI-49-0.nxml-Table_2-Gene_IDa
Genes (12): ADSS2 CDH9 DLG2 EML6 GSDMB IRX3 LRP8 LTBP4 PPARGC1A RORA TEK ZPBP2

Column: GEPI-49-0-s001.docx-0-Gene_Namesg; GEPI-49-0-s001.docx-1-Gene_Namesg; GEPI-49-0-s001.docx-2-Gene_Namesg
Genes (11): ADSS2 CATSPERE CNTNAP5 DLG2 EBNA1BP2 EML6 IKZF3 LRP8 RORA TEK TRDN
